Source: Rummagene, which extracts columns of genes from supplementary tables. Genes are given as human symbols even where the study used another organism, and not in the table's order.

Genes (5): SLAMF7 TNFRSF17 TNFSF13B FCRLB QPCT
Column: 41591_2024_3142_MOESM3_ESM.xlsx-Supplementary_Table_12-Supplementary_Table_12_Mean_expression_of_predictor_protein_encoding_genes_for_multiple_myeloma_between_cell_types

Genes (146): DSG4 CD276 AMOTL2 TCN1 CNTN4 SLAMF7 CRYBB2 HYOU1 KLK3 GPR15LG FCRL2 ITIH5 LIFR TNXB PLA2G1B COL4A1 TLR3 STOML2 FAM171B EDAR IDUA REG3A VGF TXNDC15 RRM2 FRZB B3GNT7 MUC13 FOS FLT1 STC1 ACE NT5C1A LMNB1 FCGR3B TNFRSF10B COL9A1 LRRC38 MICALL2 FSHB ATP6AP2 CBLIF FCRLB TRIM21 CDNF PIGR PROS1 SCG3 BRME1 IGFBP4 CD5 FGF9 TGFBI UGDH SIGLEC10 GUSB LEO1 BCL2 UMOD CFC1 S100A16 IL4 NRP2 SPINK1 KDR LILRA5 KRT8 FCRL5 GPRC5C IL19 CTRB1 CSTB ENPP2 MMP10 MAMDC2 ADM THBS2 ADGRG2 PLA2G7 PRELP CDKL5 PCDH12 TCN2 GPNMB TF PAEP NFASC BCHE SPP1 PON1 C7 CA9 IL13 FCN2 CEACAM18 TNFSF13B SDC4 WFDC2 COQ7 TSHB CYTL1 PKD1 RGMA KCTD5 PLXNB2 SLAMF6 FUOM IL2RB CEACAM1 CRISP3 CD200 GFRAL ANGPT2 QPCT RNF43 MED21 CRX USP47 MYCBP2 CA6 CHRDL2 MME DEFB118 PTH CA4 FZD8 RCOR1 TFF1 RIPK4 TNFRSF13B TIGAR FGFBP1 SLAMF1 HSPA2 TNFRSF17 F10 TNFSF8 HIF1A TPK1 DEFB116 CLSTN3 SPON2 CLEC4A IGFBP3 FCER2 HSD11B1
Column: 41591_2024_3142_MOESM3_ESM.xlsx-Supplementary_Table_18-Supplementary_Table_18_Predictive_proteins_selected_for_up_to_three_diseases

Paper: PMC11405273
